Paper: PMC11484980
Source: Rummagene, which extracts columns of genes from supplementary tables. Genes are given as human symbols even where the study used another organism, and not in the table's order.

Column: NIHMS2026379-supplement-Suppl_Table_1.xlsx-Table_S3-Unnamed_6
Genes (54): ADAMTS17, AFF3, BACE2, BUB1, CACNA1B, CCNE1, CHCHD6, COL7A1, CSPG4, DAAM1, DCHS1, DNAH1, ELAVL3, EMC8, FBN3, GPR19, GTF2H1, H1-2, ITGA9, LAMA1, LRG1, LRP8, LTBP3, MAGOHB, MMP12, MTMR3, MYEF2, N4BP3, NLRP4, ODAD1, OR2T2, PBX2, PCSK6, PDE4D, PLEKHM1, POLE2, PRKCD, RFPL2, SALL2, SEMA6B, SLC12A6, SLC26A9, SLC35B1, SLC39A5, SLC9A5, STOX1, TMED3, UNKL, USP28, VASH2, VPS52, ZBTB25, ZNF142, ZNF496
